Gene lists read by software from the paper's tables and supplementary files (Rummagene). Names were converted to human gene symbols, whatever the organism studied; row order is not kept.

Genes (736): A1CF, A2M, AASS, ABCA1, ABCA5, ABCA6, ABCC2, ABCC3, ABHD15, ABL2, ABLIM3, ACACB, ACAD11, ACADVL, ACER3, ACSL1, ACSM2A, ACSM5, ACTB, ACTG1, ACTR2, ADCY1, ADGRA3, ADGRG6, ADH1A, ADH1B, ADH4, ADPRHL1, AFDN, AFM, AGO3, AGXT, AHI1, AHNAK, AHSG, AIG1, AIPL1, AK3, AKAP12, AKNA, AKR1C1, ALAS1, ALB, ALDH1L1, ALDOB, AMBP, ANGPTL3, ANGPTL4, ANXA1, ANXA2, ANXA4, AP1M1, APCS, APMAP, APOA1, APOA2, APOB, APOC1, APOC3, APOE, APOH, AR, ARF1, ARG1, ARHGDIB, ARHGEF10L, ARHGEF26, ARIH1, ARL10, ARL4C, ARMC9, ARPC2, ARSK, ASGR1, ASL, ASPG, ATF3, ATP5F1A, ATP5F1E, ATP5MC2, ATP5PF, B2M, BAAT, BCDIN3D, BCL6, BCO2, BDH1, BHMT, BHMT2, BIVM, BTG1, C15orf40, C17orf75, C1QA, C1QB, C1R, C1S, C2orf68, C3, C4BPB, C5, C5AR2, C6, C8A, CA5A, CALM1, CAMK1D, CANX, CAP1, CAPN3, CAVIN2, CCBE1, CCDC142, CCDC30, CCL4, CCNI, CCNL1, CCNL2, CCT8, CD14, CD2, CD4, CD48, CD53, CD63, CD69, CD81, CDC42, CELF1, CELF2, CEP68, CEP89, CFH, CFHR3, CFL1, CHCHD2, CHDH, CHORDC1, CHRD, CLIC1, CLMN, CLNK, CLU, CMC2, CNKSR3, COBLL1, COL18A1, COL27A1, COLEC12, COMMD2, COX4I1, COX7C, COXFA4, CP, CPEB4, CPS1, CPT1A, CRP, CSAD, CSDE1, CST3, CTSD, CTSL, CXCL1, CXCR4, CYB561A3, CYP2A13, CYP2B6, CYP2C19, CYP2C8, CYP2C9, CYP2D6, CYP3A4, CYP3A43, CYP3A5, CYP4F3, DCPS, DDI2, DDX10, DESI1, DGKH, DHTKD1, DIS3, DNAJA1, DNAJB1, DNAJC22, DNASE1L3, DSG2, DSG3, DST, DSTYK, DUSP2, ECHDC2, EEF1A1, EEF1B2, EEF2, EFNA1, EIF1, EIF4B, ELL2, EMC10, ENO1, ENPP1, EPCIP, EPHX1, EPHX2, ERBB3, ERRFI1, ETS1, F12, F5, F7, FABP1, FAM161A, FAM20A, FAU, FAXC, FBLIM1, FBP1, FBXL18, FBXO17, FBXO21, FBXO22, FBXO31, FBXO48, FCN3, FEM1A, FERMT2, FGA, FGB, FGG, FGL2, FHL2, FKBP5, FLT1, FMN1, FMO3, FMO5, FN1, FOSB, FOXO1, FOXO3, FST, FTCD, FTH1, FTL, FYB1, FYB2, FYN, G6PC1, GABPB2, GADD45G, GAPDH, GATD1, GC, GCGR, GCKR, GFOD2, GGPS1, GIMAP7, GLYCTK, GMEB1, GNAI2, GNAS, GNE, GNL3L, GOLGA8B, GPAM, GPR82, GPT2, GRB14, GRN, GRTP1, GSDMB, GSTA1, GSTA2, GTF2H2, GTF2H2C, GTPBP10, H3-3A, H3-3B, H6PD, HAL, HAO2, HAP1, HBB, HCLS1, HDHD3, HEATR5A, HELB, HEMK1, HGD, HGFAC, HLA-A, HLA-B, HLA-C, HLA-DPA1, HLA-DPB1, HLA-DRA, HLA-DRB1, HLA-E, HLF, HNRNPK, HP, HPN, HPX, HRG, HSP90AA1, HSPA1A, HSPA4L, HSPD1, ICA1L, ID2, IDH2, IDS, IFITM1, IFITM2, IFITM3, IGFBP1, IGFBP2, IGFBP7, IKBIP, IL1RAP, IL32, IL6R, IL7R, INSIG1, INTS6, IRS2, ITGB2, ITIH1, ITIH2, ITIH3, ITM2B, ITPR2, ITSN1, IYD, JUNB, KCNA7, KCNMB1, KIF1C, KLF6, KLRB1, KPNA6, KREMEN1, L1TD1, LAPTM5, LCP1, LEAP2, LEPR, LITAF, LMOD3, LOC107984876, LONP2, LPP, LRCH3, LRP6, LRRC27, LRRC57, LRRC58, LYRM7, MACC1, MAP3K14, MARCKS, MAS1, MAST4, MAT1A, MAVS, MBNL2, MDM2, MEGF9, METTL21A, METTL2B, MFAP5, MGST1, MIGA1, MKNK2, MLXIP, MLXIPL, MOGAT3, MPV17L, MREG, MS4A6A, MST1, MT1G, MTMR9, MTO1, MUC3A, MYADM, MYH9, MYL12A, MYL12B, MYL6, MYO1B, NAA16, NACA, NAP1L1, NBPF11, NBPF12, NCBP3, NDUFV3, NEDD9, NFKBIZ, NFX1, NKG7, NLRP12, NNT, NOP53, NOS1AP, NPM1, NR1I2, NSUN6, NTRK3, NUCLEOLIN, NUGGC, OAZ1, OIT3, OLAH, ONECUT2, ORM1, PABPC1, PABPC1L, PABPC3, PABPN1, PAH, PAN2, PCDH11Y, PCDHB1, PCK1, PCLAF, PCYT1A, PDE4DIP, PDE6A, PDLIM5, PDP2, PEBP1, PEDS1, PFN1, PHACTR4, PHF6, PHF8, PHKA2, PIK3C3, PIP4K2A, PLEKHA2, PLGLB1, PLIN4, PLIN5, PNISR, PNN, PNPLA3, PNPT1, POLR2J3, POR, PPARA, PPARGC1A, PPIA, PPP1R10, PPP1R12B, PPP1R3B, PPP2R1B, PPP6R2, PRDM1, PROC, PROX1, PROZ, PSAP, PTAFR, PTK6, PTMA, PTP4A1, PTP4A2, PTPN3, PTPRC, PTPRCAP, QSOX1, QTMAN, RAB27A, RAC2, RACK1, RAD54L2, RALGAPA2, RANBP10, RBBP5, RBL1, RBM25, RBP4, RCL1, RGS1, RHOA, RHOBTB3, RIDA, RIOK3, RNF115, RNF216, RNF41, RORA, RPL10, RPL10A, RPL11, RPL12, RPL13, RPL13A, RPL14, RPL15, RPL17, RPL18, RPL18A, RPL19, RPL21, RPL22, RPL23, RPL23A, RPL24, RPL26, RPL27, RPL27A, RPL28, RPL29, RPL3, RPL30, RPL31, RPL32, RPL34, RPL35, RPL35A, RPL36, RPL36AL, RPL37, RPL37A, RPL38, RPL39, RPL4, RPL41, RPL5, RPL6, RPL7, RPL7A, RPL8, RPL9, RPLP0, RPLP1, RPLP2, RPS10, RPS11, RPS12, RPS13, RPS14, RPS15, RPS15A, RPS16, RPS17, RPS18, RPS19, RPS2, RPS20, RPS23, RPS24, RPS25, RPS26, RPS27, RPS27A, RPS27L, RPS28, RPS29, RPS3, RPS3A, RPS4X, RPS5, RPS6, RPS6KA5, RPS7, RPS8, RPS9, RPSA, RSPH3, RTN4, RUNDC1, RUNX3, S100A11, SARAF, SAT1, SCAF11, SCML1, SDHC, SDS, SEC14L4, SEC23A, SEC62, SELENBP1, SELENOO, SEMA3E, SERAC1, SERF2, SERPINA1, SETD5, SGSM1, SH3BGRL3, SH3PXD2A, SHROOM1, SIK2, SIN3B, SLA, SLC13A5, SLC14A2, SLC17A9, SLC23A2, SLC25A13, SLC25A16, SLC25A18, SLC25A3, SLC25A37, SLC25A5, SLC27A2, SLC28A2, SLC31A1, SLC35E3, SLC38A1, SLC38A2, SLC39A14, SLC43A2, SLC60A2, SLC7A2, SLCO1B3, SMAP2, SNAP29, SOD1, SOD2, SON, SORBS2, SORL1, SPARC, SRD5A1, SRGN, SRP14, SRSF11, ST3GAL6, STAB1, STAT3, STEAP4, SUGP2, SUMO2, SVOP, TAF8, TAPBP, TAT, TCF4, TEAD1, TENM1, TENT5A, TF, TFDP2, THOC2, TIMP1, TIMP3, TIPE1, TJP2, TLCD2, TLCD4, TLN1, TM4SF4, TMA7, TMBIM6, TMEM106A, TMEM192, TMEM87A, TMSB10, TMSB4X, TNFAIP3, TNFSF14, TNRC6A, TOMM7, TPM3, TPT1, TRIM72, TRMT9B, TSC22D3, TSHZ2, TSLIG3B, TTC38, TTR, TUBD1, TUT7, TXNIP, TYROBP, UBA52, UBE2G2, UBN2, UBR4, UGT2B7, ULK1, UQCRB, UTP23, VEGFA, VHL, VIM, VSIG1, VSTM4, VTN, WDR31, WIPF1, WNT2B, XIAP, XKR4, XPR1, YBX1, YIF1B, YIPF4, YWHAB, YWHAZ, ZBTB16, ZBTB20, ZBTB25, ZC3H13, ZFAND5, ZFP36L1, ZFP36L2, ZHX3, ZKSCAN1, ZMAT3, ZNF101, ZNF154, ZNF264, ZNF283, ZNF397, ZNF419, ZNF426, ZNF454, ZNF554, ZNF556, ZNF605, ZNF639, ZNF641, ZNF793, ZNF90, ZYG11B
Column: EMS83302-supplement-Suppl_Data_Table_1.xls-Cluster_30-GeneSymbol
Caption: (MaVECs), hepatic stellate cells and myofibroblasts, Kupffer cells, and immune cells (Fig. 1b-d and **Supplementary Data Table 1**)

Genes (221): ACADVL, ACOT9, ACSL1, ACSM2A, ADAP2, ADH1A, ADH1B, ADH4, AGT, AHSG, AIF1, AKAP12, ALB, ALDOB, AMBP, ANGPTL3, ANXA4, APOA1, APOA2, APOBEC3A, APOC1, APOC3, APOE, APOH, ARHGEF10L, ASPG, ATP1B3, ATP2B1, BAZ1A, C3orf62, C4BPB, C5AR1, CALD1, CALM1, CCDC88A, CCL4, CCL5, CD300E, CD69, CES1, CHRD, CLEC7A, CLU, COTL1, CRP, CTSB, CTSL, CTSS, CYBB, CYP2A13, CYP2B6, CYP2E1, CYP3A5, CYP4F3, DISP2, DNASE1L3, DSG3, ECHDC2, EFNA1, ETS1, EVI2B, FABP1, FCER1G, FCGR3A, FCN1, FCN3, FGA, FGB, FGG, FGR, FKBP5, FST, GADD45B, GATM, GC, GGPS1, GPT2, GSTA2, H6PD, HAMP, HBB, HMGCS2, HP, HRG, IFITM2, IGF2, IL1B, IL1RN, IL6R, IL7R, IRAK3, ITGAX, ITIH2, ITIH3, JARID2, KCNAB2, KLRB1, KLRD1, KNG1, LILRB1, LILRB2, LILRB3, LONP2, LRRFIP1, LST1, LUC7L3, LYN, MAFB, MARCO, MDM2, MEGF9, METTL21A, MGST1, MLXIPL, MPV17L, MS4A7, MST1, MT1G, MT2A, MYH11, NAMPT, NKTR, NLRP12, NSUN6, NTRK3, ORM1, PAG1, PEBP1, PHF8, PLAUR, PLIN5, PNISR, POU2F2, PSAP, PTK2B, RBM25, RBP4, REL, RGS2, RIDA, RNF144B, ROCK1, RPL10, RPL11, RPL13, RPL13A, RPL19, RPL21, RPL23, RPL23A, RPL3, RPL30, RPL32, RPL35A, RPL37, RPL37A, RPL4, RPL41, RPLP0, RPLP1, RPS11, RPS14, RPS15A, RPS16, RPS17, RPS2, RPS25, RPS27, RPS27A, RPS28, RPS29, RPS3, RPS3A, RPS4X, RPS6, RPS8, RUNX3, S100A11, SAA1, SAMD5, SAT1, SELENOO, SERPINA1, SERPINC1, SH3BP2, SHROOM1, SLC11A1, SLC13A5, SLC25A37, SLC43A2, SLC60A2, SOD1, SRSF11, STAT3, SVOP, TAT, TCF7L2, TENM1, TENT5A, TF, TLCD2, TM4SF4, TNFRSF1B, TNFSF14, TNRC6A, TPT1, TTR, TYROBP, UGT2B7, UTP23, VCAN, VMP1, VSIG1, VTN, WARS1, WHR1, ZC3H13, ZEB2, ZFP36L2, ZKSCAN1, ZMAT3
Column: EMS83302-supplement-Suppl_Data_Table_1.xls-Cluster_31-GeneSymbol
Caption: (MaVECs), hepatic stellate cells and myofibroblasts, Kupffer cells, and immune cells (Fig. 1b-d and **Supplementary Data Table 1**)

Genes (176): ACKR1, ACKR3, ACTN1, ADGRG6, ADH1A, ADH1B, ADH4, AFF1, AHSG, AKAP12, ALB, ALDOB, AMBP, ANKRD26, APOA1, APOA2, APOB, APOC1, APOC3, APOE, APOH, APOL1, APOLD1, APP, ARL4A, B2M, BAAT, BHLHE40, BMX, BST2, BTG1, C11orf96, C3, C7, CALCRL, CCL4, CEBPD, CFLAR, CLDN11, CRIM1, CSRNP1, CXCL1, CXCL11, CXCL9, CXCR4, CYP2E1, CYP3A4, DPYSL2, EHD4, ENG, EPAS1, EPHB4, FABP1, FBLN2, FCGR2B, FGA, FGB, FGFR1, FGG, FGL1, FKBP1A, FOXC1, FSTL3, GBP4, GC, GIMAP4, GPM6A, HBB, HDAC7, HEG1, HLA-A, HLA-B, HLA-E, HP, HPX, HRG, HSPB8, HYAL2, ID1, IFI27, IFI44L, IFITM1, IFITM3, IGFBP1, IGFBP7, IL1R1, IL32, IL33, IL6ST, IL7R, INMT, IRAK3, ITM2B, ITPRIP, KLF2, KLF4, KLF9, KNG1, KRAS, LCP1, LIFR, MAPK7, MATN2, MMRN2, MT1G, NCOA7, NDRG1, NFIA, NFKBIZ, NOS3, NOSTRIN, NOVA2, NPDC1, NR2F2, NRP2, NTN4, ORM1, PARP14, PCK1, PDE2A, PDLIM1, PECAM1, PELI2, PPFIBP1, PRCP, PRSS23, PTGDS, PTGIS, PTGS1, PTPRB, PTPRC, RAMP3, RBP4, RNASE1, RPS27, SDS, SELE, SERPINA1, SERPINA3, SERPINC1, SGK1, SLC38A2, SMAD6, SNTB2, SOCS3, SOX7, SPRY1, SPRY4, SPTBN1, SRPX, SULT2A1, TACC1, TAL1, TAT, TF, TFPI, TGFBR3, TGM2, THBD, TIAM1, TIMP3, TLR4, TMSB10, TNFSF10, TNS1, TRIM56, TSC22D1, TTR, VCAM1, VTN, VWF, WARS1, WWTR1, ZCCHC24, ZFP36L2, ZMYND8
Column: EMS83302-supplement-Suppl_Data_Table_1.xls-Cluster_32-GeneSymbol
Caption: (MaVECs), hepatic stellate cells and myofibroblasts, Kupffer cells, and immune cells (Fig. 1b-d and **Supplementary Data Table 1**)

Genes (191): A2M, ACTA2, ADAMTS1, ADGRF5, ADH1A, ADH1B, ADH4, AHSG, ALB, ALDOB, AMBP, ANK3, ANTXR1, ANXA6, APOA1, APOA2, APOB, APOC1, APOC3, APOE, APOH, ARHGEF17, ATN1, ATP1B3, B2M, BAAT, BAZ1B, BGN, C11orf96, C3, C7, CALD1, CAMK2N1, CAV1, CAVIN3, CCDC3, CCDC92, CCL4, CCL5, CD59, CDC42BPA, CLMN, CLU, COL1A1, COL1A2, COL3A1, COL4A1, COL4A2, COL5A1, COL6A1, COL6A2, COLEC11, CPE, CRISPLD2, CRYAB, CTSB, CXCR4, CYGB, CYP2E1, CYP3A4, DBNDD2, DLC1, DNASE1L3, DST, EBF1, ENAH, EPAS1, EPB41L2, FABP1, FCN3, FGA, FGB, FGG, FGL1, FIGN, FLNA, FTL, FXYD6, GC, GJA4, GNAS, GPX3, HBB, HLA-A, HLA-B, HLA-DPA1, HLA-DRA, HLA-E, HP, HPX, HRG, ID2, ID3, ID4, IFITM2, IGFBP1, IGFBP5, IGFBP7, IL7R, IMPA2, ISYNA1, ITGA1, ITGA7, ITGB1, KANK2, KLF6, KLHL23, LAMB1, LAMC1, LGALS1, LGI4, LHFPL6, LPP, LUC7L3, MAP1B, MBTPS1, MCAM, MCL1, MEF2D, MGP, MT1G, MXRA7, MYH11, MYH9, MYL9, MYLK, NEXN, NFIA, NID1, NOTCH3, NR2F2, NRXN1, NT5DC2, NUDT4, OAZ2, ORM1, PAG1, PALLD, PBX1, PCK1, PCM1, PELO, PHLDA1, PLA2G5, PLAT, PLS3, PPP1R12B, PRKG1, PTH1R, PTN, PTP4A1, PTPRC, PXDN, RASD1, RBMS3, RBP4, RBPMS, RCAN2, RGS5, SDS, SEMA5A, SEPTIN11, SEPTIN4, SERPINA1, SERPINA3, SERPINC1, SOD3, SPARC, SPARCL1, SRGN, SULT2A1, TAT, TBX2, TF, TIMP3, TLN1, TNS1, TOB1, TOB2, TPM1, TPM2, TPM4, TSC22D1, TSPAN3, TTR, UACA, VIM, VTN, ZFHX3, ZFP36, ZFP36L2
Column: EMS83302-supplement-Suppl_Data_Table_1.xls-Cluster_33-GeneSymbol
Caption: (MaVECs), hepatic stellate cells and myofibroblasts, Kupffer cells, and immune cells (Fig. 1b-d and **Supplementary Data Table 1**)

Genes (308): ADH1A, ADH1B, ADH4, ADM, AEBP1, AFF3, AGT, AGXT, AHSG, AKAP12, ALB, ALDOB, AMBP, ANGPTL3, APOA1, APOA2, APOB, APOC1, APOC3, APOE, APOH, ARHGEF18, ARL10, ASS1, ATF7IP, ATP2B1, AZGP1, BAAT, BACH2, BANK1, BCL11A, BICD2, BIRC3, BOD1L1, BTG1, C1QB, C1R, C1S, C3, C9, CAMK1D, CAVIN2, CCL4, CCL5, CCR7, CD14, CD19, CD1C, CD22, CD37, CD4, CD52, CD53, CD79A, CD79B, CD82, CD83, CEBPD, CELF2, CES1, CFHR1, CIITA, CLCN6, CLEC2D, CLN8, CLU, CNTRL, CORO1A, CPS1, CST3, CTSD, CTSL, CXCL1, CXCR4, CXXC5, CYB5A, CYBB, CYFIP2, CYP2A13, CYP2B6, CYP2C8, CYP2E1, CYP3A4, DDX6, DGKD, DNASE1L3, DOK3, DUSP1, DUSP6, EBF1, EEF1B2, EEF2, EGR3, EPAS1, ERRFI1, EVI2B, FABP1, FAU, FCMR, FCN3, FCRL1, FCRL2, FCRLA, FGA, FGB, FGG, FGL1, FLT1, FN1, FOXP1, FTL, GATM, GC, GNG7, GSTA2, HAMP, HBB, HLA-DPB1, HLA-DQA1, HLA-DQB1, HLA-DRA, HLA-DRB1, HLA-DRB5, HMGCS2, HNRNPH1, HP, HPX, HRG, HSH2D, HSP90AA1, HSP90B1, ID2, IFITM3, IGF2, IGFBP1, IGFBP4, IGFBP7, IL32, IL4R, IL6ST, IL7R, IQSEC1, IRF8, ISG20, ITIH2, ITM2C, JUN, KIAA0040, KLF2, KLRB1, KNG1, LAPTM5, LIMD2, LTB, LUC7L3, LYN, LYST, MAP3K1, MAP3K8, MARCHF1, MCL1, MDM4, MGST1, MKNK2, MPEG1, MS4A1, MT1E, MT1G, MT2A, MTPN, NAMPT, NAP1L1, NCF1, NCOA3, NIBAN3, OAZ1, ORAI2, ORM1, P2RX5, PABPC3, PAH, PARP1, PARP15, PAX5, PCDH9, PCK1, PDE7A, PEBP1, PLAC8, PLEKHA2, PLG, PLPP3, PNISR, POLR2J3, POU2AF1, POU2F2, PPM1K, PRKCB, PTMA, PTP4A1, PTPN6, PTPRCAP, RACK1, RALGPS2, RBP4, RCSD1, RHEX, RHOB, RIDA, RIPOR2, RNASE6, RNASET2, RPL10, RPL10A, RPL11, RPL12, RPL13, RPL13A, RPL18, RPL18A, RPL19, RPL21, RPL23, RPL23A, RPL27, RPL29, RPL31, RPL32, RPL34, RPL37, RPL39, RPL41, RPL7, RPL8, RPL9, RPLP0, RPLP1, RPLP2, RPS10, RPS11, RPS12, RPS13, RPS14, RPS15, RPS15A, RPS17, RPS18, RPS19, RPS2, RPS20, RPS23, RPS25, RPS26, RPS27, RPS27A, RPS28, RPS29, RPS3A, RPS4X, RPS5, RPS8, RPS9, RPSA, RUBCNL, SAA1, SDS, SELL, SEPTIN6, SERPINA1, SERPINA3, SERPINC1, SERPING1, SF1, SLC38A2, SLC9A7, SMAP2, SOD1, SP140, SPIB, SRGN, STOM, STX7, SULT2A1, SWAP70, SYK, TAT, TCL1A, TDO2, TF, TIMP1, TIMP3, TLR10, TLR6, TM4SF4, TMBIM6, TMEM154, TMEM176B, TNFAIP3, TNFRSF13C, TTN, TTR, TXNIP, UCP2, UGT2B7, VPREB3, VTN, YBX3, ZFAND5
Column: EMS83302-supplement-Suppl_Data_Table_1.xls-Cluster_34-GeneSymbol
Caption: (MaVECs), hepatic stellate cells and myofibroblasts, Kupffer cells, and immune cells (Fig. 1b-d and **Supplementary Data Table 1**)

Genes (264): ABI3BP, ACKR3, ACTN1, ACTN4, ADAMTS5, ADH1A, ADH1B, ADH4, AGT, AHSG, ALB, ALDOB, AMBP, ANXA2, ANXA5, APLP2, APOA1, APOA2, APOB, APOC1, APOC3, APOE, APOH, APOLD1, APP, ARHGDIB, ARL4A, ATN1, ATRX, BAAT, BTG1, C3, CALCRL, CALD1, CALU, CAPNS1, CAV1, CAVIN1, CAVIN2, CCDC80, CCL21, CCL4, CCL5, CCND1, CD151, CD59, CD81, CD9, CDKN2C, CFHR1, CFL1, CHST15, CLDN5, CPS1, CREB5, CRIP2, CTSL, CXCL1, CXCR4, CYB5R3, CYP2E1, CYP3A4, DMTN, DOC2B, DST, DYNC1H1, EFNA5, EGR1, EHD2, ELK3, ELN, EMP1, EPB41L2, EPHB4, ERICH1, F2RL3, FABP1, FABP4, FABP5, FBLN2, FBN1, FCN3, FGA, FGB, FGG, FGL1, FKBP1A, FKBP5, FLRT2, FLT4, FOSB, FOXP1, FSCN1, FXYD6, GALNT1, GC, GGT5, GNAI2, GNAS, GNG11, GRN, GSTA2, GUK1, HAMP, HBB, HLA-DPA1, HLA-DPB1, HLA-DRA, HLA-E, HMGCS2, HP, HPX, HRG, HSPB1, HTRA1, HYAL2, ID1, ID2, IFITM2, IFITM3, IGF1, IGF2, IGFBP1, IGFBP4, IGFBP5, IGFBP7, IL33, IL7R, ITGA9, ITIH2, ITPRIP, JUP, KCTD12, KLF2, KLF4, KLRB1, KNG1, LAMA4, LAMB2, LAMC1, LCP1, LDB2, LGALS1, LIMCH1, LIMS1, LMNA, LYVE1, MAF, MAP1B, MAPK7, MARCKS, MGP, MGST1, MLXIP, MMRN1, MMRN2, MT1E, MT1G, MT2A, MTUS1, MXRA7, MYL12B, MYL6, NDRG1, NFATC1, NFIA, NFIB, NHERF2, NR2F1, NR2F2, NRP2, NTS, OLFML2A, ORM1, PALM, PARK7, PCDH12, PCK1, PDPN, PEA15, PEBP1, PECAM1, PGM5, PKHD1L1, PKM, PLAT, PLEC, PMEPA1, PPFIBP1, PPIA, PRDX5, PRXL2A, PTPN14, PTPRC, PTPRE, PTTG1IP, RAB11A, RAB13, RAC1, RAI14, RAMP2, RBP4, RGS1, RGS16, RHOA, RPS27, RPS29, RPS6KA2, S100A10, S100A11, S100A6, SAT1, SDS, SELENOW, SEMA3A, SEMA3D, SERPINA1, SERPINA3, SERPINC1, SLC44A2, SLCO2A1, SNCG, SPARC, SPTAN1, SPTBN1, SRGN, STAB2, SULT2A1, TAT, TCF4, TF, TFF3, TFPI, TGM2, THBD, THEM6, TIE1, TIMP2, TIMP3, TJP1, TM4SF1, TMEM176B, TMSB10, TNFAIP3, TPM4, TRIOBP, TSC22D3, TSPAN18, TTR, TUBA1A, TXNIP, TYROBP, UACA, UBA1, UGT2B7, UNC5B, UTRN, VIM, VTN, WNK1, YBX3, YWHAE, ZFP36L2, ZNF608
Column: EMS83302-supplement-Suppl_Data_Table_1.xls-Cluster_35-GeneSymbol
Caption: (MaVECs), hepatic stellate cells and myofibroblasts, Kupffer cells, and immune cells (Fig. 1b-d and **Supplementary Data Table 1**)

Genes (411): ABRAXAS1, ACLY, ACTB, ACTG1, ACVR2B, ADH1A, ADH1B, ADH4, AGT, AHNAK, AHSG, AKAP12, AKAP6, ALB, ALDH2, ALDOB, ALG14, AMBP, ANAPC11, ANKRD12, AP1M1, APOA1, APOA2, APOB, APOBEC3D, APOC1, APOC3, APOE, APOH, ARHGDIB, ATP5F1A, ATP5F1E, B2M, BAAT, BNIP2, BRD3OS, BRD4, BTG1, C16orf54, C1QC, C3, CA5A, CA5B, CACUL1, CALM1, CARMIL1, CARNMT1, CCL4, CCL5, CCNC, CCNI, CD81, CDH5, CDH7, CDK10, CDS2, CEBPD, CEP41, CEP70, CFL1, CFLAR, CHRAC1, CLPX, CLU, CNOT9, CNP, CNR2, CORO1C, CPT1A, CRIPT, CRISPLD2, CSNK1G3, CST3, CTSB, CTSL, CXADR, CXCR4, CYP20A1, CYP2E1, CYP3A4, DBT, DCP2, DCUN1D4, DDX5, DNAJC16, DNASE1L3, DSEL, DUSP1, EDEM1, EEF1A1, EEF1B2, EEF2, EGR1, EIF1, ELK4, ENAH, ENPP1, EPG5, EPM2AIP1, EPN1, ETS1, FABP1, FAM114A1, FAU, FBXL20, FBXO21, FCN3, FGA, FGB, FGG, FGL1, FLRT2, FOS, FOSB, FTL, FUT2, GAN, GC, GCNT4, GDPGP1, GEMIN6, GFRA1, GNAI2, GNAS, GPALPP1, GPR157, GPRC5A, GTF2H5, H3-3A, H3-3B, HBB, HELB, HLA-A, HLA-B, HLA-C, HLA-DPA1, HLA-DRA, HLA-E, HMGB1, HMGCS2, HNRNPA2B1, HP, HPX, HRG, HSP90AA1, HSP90AB1, HSP90B1, HSPA1A, HSPA8, ID2, IFITM2, IFITM3, IGFBP1, IL7R, ING1, INTS6, IQGAP3, JUN, JUNB, JUND, KIAA0513, KLF6, KNG1, KPNA6, LCP1, LEPR, LEPROT, LIMCH1, LLPH, LONP2, LRPPRC, LRRC57, LSM5, MAPKAPK5, MBNL1, MCL1, MDM4, ME2, METTL2A, METTL6, MORN3, MPLKIP, MRPL42, MT1E, MT1G, MT2A, MTA2, MTFR1L, MTPAP, MYH9, MYL6, NAA15, NCKAP1, NFATC2, NFKBIA, NIT2, NKX3-1, NMD3, NOL9, NPLOC4, NT5DC3, NUCKS1, NUDCD2, ORC2, ORM1, OTUD7B, PABPC1, PAK1IP1, PAPOLA, PARP8, PCK1, PDCD4, PDZD8, PEBP1, PFN1, PLEKHA3, PNRC1, POLR2D, POU2F1, PPARGC1A, PPIA, PPP2R5C, PPP6R2, PRRC2C, PRXL2C, PSAP, PSIP1, PTMA, PTP4A1, PTPRC, PTPRS, RACK1, RBM28, RBP4, RCN2, RFLNB, RHOB, RNF152, RPL10, RPL10A, RPL11, RPL12, RPL13, RPL13A, RPL14, RPL15, RPL17, RPL18, RPL18A, RPL19, RPL21, RPL22, RPL23, RPL23A, RPL26, RPL27, RPL27A, RPL28, RPL3, RPL30, RPL31, RPL32, RPL34, RPL35, RPL35A, RPL36, RPL36AL, RPL37, RPL37A, RPL39, RPL4, RPL41, RPL5, RPL6, RPL7, RPL7A, RPL8, RPL9, RPLP0, RPLP1, RPLP2, RPN1, RPS11, RPS12, RPS13, RPS14, RPS15, RPS15A, RPS16, RPS17, RPS18, RPS19, RPS2, RPS20, RPS23, RPS24, RPS25, RPS26, RPS27, RPS27A, RPS28, RPS3, RPS3A, RPS4X, RPS5, RPS6, RPS7, RPS8, RPS9, RPSA, RUNX1T1, SAT1, SBNO1, SDHC, SDS, SERF2, SERPINA1, SERPINA3, SERPINC1, SERPING1, SF3A3, SFT2D2, SFXN3, SH3BGRL2, SLC1A2, SLC25A16, SLC25A45, SLC29A4, SLC30A7, SLC35F5, SLC39A11, SLX4IP, SMAD2, SMU1, SNX22, SOCS2, SOD1, SON, SPATS2L, SPC24, SPPL2A, SRGN, SRSF11, SSR3, SSU72, ST3GAL2, STAT3, STK11, STRBP, STXBP4, SULT2A1, SYCP2, TANGO2, TF, THUMPD1, TIMP1, TINAGL1, TMBIM6, TMSB10, TMSB4X, TMT1A, TNFAIP3, TNRC18, TNRC6B, TOB1, TOB2, TOR1AIP2, TPT1, TRAPPC2, TRIM38, TRMT9B, TSC22D3, TTR, TVP23B, TXNIP, TXNRD2, TYRO3, UBB, UBC, UBE2V2, UBXN2B, UQCC3, URGCP, USP22, USP6NL, VTN, WDR76, XPNPEP3, YBX1, YWHAB, ZBTB8B, ZC3HAV1, ZFAND5, ZFP30, ZFP36, ZFP36L1, ZFP36L2, ZFX, ZNF121, ZNF207, ZNF264, ZNF384, ZNF462, ZNF626, ZNF662, ZNF765, ZNF780A, ZNF785, ZNF891, ZNF90, ZSWIM4
Column: EMS83302-supplement-Suppl_Data_Table_1.xls-Cluster_36-GeneSymbol
Caption: (MaVECs), hepatic stellate cells and myofibroblasts, Kupffer cells, and immune cells (Fig. 1b-d and **Supplementary Data Table 1**)

Genes (423): AAGAB, ACAP2, ACOX1, ACTB, ACTG1, ACTR10, ACVR2B, ADH1A, ADH1B, ADH4, ADNP, AFG2A, AGT, AHNAK, AHR, AHSG, AKAP12, ALB, ALDH16A1, ALDH2, ALDH6A1, ALDOB, AMBP, ANKRD12, AP1G1, AP1M1, APBA1, APOA1, APOA2, APOB, APOC1, APOC3, APOE, APOH, ARHGDIB, ARL10, ARPC4, ATAD5, ATG12, ATP5F1E, ATXN7, B2M, BAAT, BAG1, BCL10, BIRC5, BRD3, BTG1, C16orf54, C2orf69, C3, CALM1, CAMK2D, CAPZA1, CASP10, CCL4, CCL5, CCNI, CD1E, CD38, CD3G, CD81, CDC5L, CDH7, CDK2, CEBPD, CEBPZOS, CEP70, CFL1, CFL2, CFLAR, CHORDC1, CHRAC1, CLU, CNEP1R1, CNKSR3, CNP, CNR2, COL1A1, COPG1, CORO1C, CPNE3, CRIPT, CST3, CTSB, CTSL, CXADR, CXCR4, CYB5R3, CYP2E1, CYP3A4, DAAM1, DCP2, DCUN1D1, DDX5, DIPK2A, DNASE1L3, DR1, DUSP1, DUSP7, EEF1A1, EEF1B2, EEF2, EGR1, EIF1, EIF2S1, EPB41L4A, ESM1, ETS1, EWSR1, EXOC6, FABP1, FAM110D, FAM234B, FAM76A, FAT3, FAU, FCHSD2, FCN3, FGA, FGB, FGG, FGL1, FKBP5, FNIP1, FOS, FOSB, FOXP1, FTL, GAPVD1, GAS2, GATAD2B, GC, GCNT3, GEMIN6, GFOD1, GIGYF1, GMPS, GNAI2, GNAS, GOLGA3, GSN, GSTCD, GTF2H2, H2AZ2, H3-3A, H3-3B, HBB, HHIP, HIF1AN, HIVEP3, HLA-A, HLA-B, HLA-C, HLA-DPA1, HLA-DRA, HLA-E, HMGB1, HMGCS2, HNRNPA2B1, HP, HPX, HRG, HSP90AA1, HSP90AB1, HSP90B1, HSPA1A, HSPA8, IBA57, ID2, IFI6, IFITM2, IFITM3, IGFBP1, IKZF1, IL7R, INO80D, INPP5F, INTS6, IRAK4, ITM2B, JUN, JUNB, JUND, KIAA0513, KLF6, KMT5A, KNG1, LCP1, LIMCH1, LIX1L, LLPH, LSM14B, MAPK1, MARVELD2, MCL1, ME2, MEIOC, MEIS1, METTL6, METTL8, MORF4L2, MPC2, MPZL3, MT1E, MT1G, MT2A, MYH9, MYL6, MYO18A, NAA30, NCBP3, NFKBIA, NUCKS1, NUDT4, NUTF2, ORM1, PABPC1, PABPN1, PARD6B, PCDH9, PCDHB1, PCK1, PDZD8, PEBP1, PFN1, PGGT1B, PGRMC2, PLXNA4, PNRC1, POGZ, PPHLN1, PPIA, PRDM1, PRDM16, PRRC2C, PSAP, PTBP2, PTMA, PTP4A1, PTPRC, PTPRS, RAB12, RAB22A, RACK1, RAD51C, RAD54L2, RAPGEF5, RASSF3, RBBP5, RBP4, RETREG2, RFLNB, RFTN2, RHOB, RICTOR, RIPOR2, RNASEH2B, RPL10, RPL10A, RPL11, RPL12, RPL13, RPL13A, RPL14, RPL15, RPL17, RPL18, RPL18A, RPL19, RPL21, RPL22, RPL23, RPL23A, RPL26, RPL27, RPL27A, RPL28, RPL3, RPL30, RPL31, RPL32, RPL34, RPL35, RPL35A, RPL36, RPL36AL, RPL37, RPL37A, RPL38, RPL39, RPL4, RPL41, RPL5, RPL6, RPL7, RPL7A, RPL8, RPL9, RPLP0, RPLP1, RPLP2, RPS11, RPS12, RPS13, RPS14, RPS15, RPS15A, RPS16, RPS17, RPS18, RPS19, RPS2, RPS20, RPS23, RPS24, RPS25, RPS27, RPS27A, RPS28, RPS29, RPS3, RPS3A, RPS4X, RPS5, RPS6, RPS7, RPS8, RPS9, RPSA, RUFY2, SAR1B, SAT1, SCAI, SDS, SERF2, SERPINA1, SERPINA3, SERPINC1, SERPING1, SLC16A1, SLC20A1, SLC22A5, SLC29A4, SLC2A5, SLC38A2, SLC39A11, SLC39A9, SLC8A1, SLU7, SOD1, SORT1, SP1, SPATS2L, SPECC1, SPPL2A, SRCIN1, SRGN, SRSF11, SRSF6, SSR1, STAT3, SULT2A1, SUSD6, TAOK2, TAT, TBC1D24, TCIM, TENT5C, TF, TIAL1, TIMP1, TIMP3, TMBIM4, TMBIM6, TMED2, TMED3, TMOD2, TMSB10, TMSB4X, TMT1A, TNFAIP3, TNPO2, TNRC6B, TPT1, TSC22D3, TTI2, TTR, TXNIP, TYRO3, UBA52, UBB, UBE2D4, UBE2G1, UBN2, URGCP, USP15, USP2, USP31, VTN, WDR3, WDR36, WNT2B, WWC3, YBX1, YWHAB, ZBTB8B, ZC3H4, ZFAND5, ZFP30, ZFP36, ZFP36L1, ZNF266, ZNF268, ZNF284, ZNF285, ZNF333, ZNF384, ZNF445, ZNF532, ZNF562, ZNF652, ZNF90
Column: EMS83302-supplement-Suppl_Data_Table_1.xls-Cluster_37-GeneSymbol
Caption: (MaVECs), hepatic stellate cells and myofibroblasts, Kupffer cells, and immune cells (Fig. 1b-d and **Supplementary Data Table 1**)

Genes (446): A1CF, A2M, ACAA2, ACSL1, ACSM2A, ACTB, ACTG1, ACTN4, ACTR2, ADAMTS4, ADH1A, ADH1B, ADH4, ADI1, ADM, AGT, AGXT, AHNAK, AHSG, AKAP12, AKAP13, AKAP9, AKNA, ALB, ALDH1A1, ALDH2, ALDH6A1, ALDOB, AMBP, ANG, ANGPTL3, ANKRD11, ANKRD12, ANXA1, ANXA2, ANXA4, APCS, APLP2, APOA1, APOA2, APOB, APOC1, APOC3, APOE, APOH, APP, AQP1, ARHGDIB, ARL4C, ARPC1B, ARPC2, ASGR2, ASS1, ATP5F1B, ATP5F1E, ATRX, AZGP1, BAAT, BAZ1A, BHLHE40, BHMT, BIRC3, BPTF, BTF3, BTG1, BTG2, C1QA, C1QB, C1R, C1S, C3, C4BPA, C9, CALD1, CALM1, CALM2, CAP1, CAPZB, CAT, CAVIN2, CCL4, CCL5, CCNI, CD14, CD163, CD2, CD27, CD3E, CD4, CD69, CD79A, CD81, CDC42, CEBPB, CEBPD, CELF1, CES1, CFB, CFH, CFHR1, CFHR3, CFL1, CLDN1, CLEC4M, CLU, CNOT6L, COX4I1, COX7C, CP, CPB2, CPM, CPS1, CREB3L2, CRHBP, CST3, CST7, CTSB, CTSD, CTSL, CXCL1, CYB5A, CYP2A13, CYP2B6, CYP2C8, CYP2C9, CYP2E1, CYP3A4, CYP3A5, CYP4F3, DCXR, DDX21, DDX5, DEK, DERL3, DNASE1L3, DUSP1, DUSP2, DUSP6, ECH1, ECHS1, EEF1A1, EGR1, EIF4G2, ENO1, EPAS1, EPHX1, ERRFI1, ETS1, ETS2, F2, FABP1, FCN3, FCRL5, FGA, FGB, FGG, FGL1, FKBP11, FKBP2, FKBP5, FLT1, FMO3, FN1, FOS, FOXO1, FTCD, FTL, FYB1, FYN, GADD45B, GAPDH, GATM, GC, GIMAP4, GIMAP7, GLUL, GNAI2, GPX1, GRHPR, GSTA1, GSTA2, GZMK, H1-10, H3-3A, HAMP, HBB, HDLBP, HERPUD1, HLA-A, HLA-DPA1, HLA-DPB1, HLA-DRA, HLA-DRB1, HLA-E, HMGB1, HMGCS2, HNRNPA2B1, HNRNPA3, HNRNPDL, HNRNPK, HNRNPU, HP, HPX, HRG, HSP90AA1, HSP90AB1, HSP90B1, HSPA8, ID2, IFITM1, IFITM2, IFITM3, IGF2, IGFBP1, IGFBP4, IGFBP7, IKZF3, IL32, IL6ST, IL7R, INSIG1, IQGAP2, IRS2, ITGB1, ITGB2, ITIH2, ITM2B, ITM2C, JAK1, JCHAIN, JMJD1C, JUNB, JUND, KLF9, KLRB1, KLRD1, KMT2E, KNG1, KRT18, KRT8, LCP1, LDHA, LITAF, LRG1, LRRFIP1, LY9, MACF1, MAT1A, MBNL1, MCL1, MEI1, MGST1, MRC1, MS4A6A, MSN, MT1E, MT1G, MT2A, MYADM, MYH9, MYL12A, MYL12B, MYL6, MZB1, NAMPT, NAP1L1, NCOR2, NEDD9, NFIC, NFKBIA, NKG7, NKTR, NNMT, NR2F2, NUCB2, NUCKS1, OIT3, ORM1, ORM2, PABPC1, PAH, PCK1, PDK4, PDLIM1, PEBP1, PELI1, PFN1, PGRMC1, PIK3R1, PIP4K2A, PLG, PLIN2, PLPP3, PNISR, PNN, PNRC1, POLR2J3, POU2AF1, PPIA, PPIG, PRDX6, PRPF38B, PRRC2C, PTMA, PTP4A1, PTPRB, PTPRC, RAB30, RAC1, RACK1, RBM25, RBMS1, RBP4, RHOA, RHOB, RIDA, RNF213, RPL10A, RPL11, RPL12, RPL13, RPL13A, RPL15, RPL17, RPL19, RPL21, RPL22, RPL23, RPL23A, RPL26, RPL27, RPL27A, RPL28, RPL31, RPL32, RPL34, RPL37, RPL38, RPL39, RPL6, RPL7, RPL9, RPS12, RPS13, RPS19, RPS2, RPS20, RPS23, RPS24, RPS25, RPS27, RPS27A, RPS29, RPS3, RPS3A, RPS6, RPS7, RPS8, RPS9, RPSA, RTN4, RUNX3, SAA1, SAMHD1, SAT1, SCAF11, SCP2, SDCBP, SDS, SEC11C, SERBP1, SERP1, SERPINA1, SERPINA3, SERPINC1, SERPINE1, SERPINF1, SERPINF2, SERPING1, SET, SGK1, SH3BGRL3, SLA, SLAMF7, SLC25A3, SLC2A3, SLC38A2, SLFN5, SMG1, SMIM14, SOCS3, SOD1, SOD2, SON, SORD, SOX4, SPARC, SRSF11, SSR4, STOM, SULT2A1, SYNE2, TACC1, TAT, TCF4, TCIM, TDO2, TENT5C, TF, TFPI, TGFBR2, TGOLN2, THBS1, TIMP1, TIMP3, TLN1, TM4SF1, TM4SF4, TMBIM6, TMEM176A, TMEM176B, TMSB10, TMSB4X, TNFAIP3, TPT1, TRIM56, TTR, TUBB, TXNIP, TYROBP, UBA52, UBB, UBC, UGP2, UGT2B7, UQCRB, UTRN, VTN, WSB1, XBP1, YBX1, YWHAB, ZBTB16, ZC3H13, ZFAND5, ZFP36L1
Column: EMS83302-supplement-Suppl_Data_Table_1.xls-Cluster_38-GeneSymbol
Caption: (MaVECs), hepatic stellate cells and myofibroblasts, Kupffer cells, and immune cells (Fig. 1b-d and **Supplementary Data Table 1**)

Genes (255): ABCB1, ACTG1, ACTN4, ADAM9, ADH1A, ADH1B, ADH4, AFDN, AHNAK, AHSG, AKAP12, ALB, ALCAM, ALDH3A2, ALDOB, AMBP, ANKRD1, ANXA2, ANXA4, ANXA5, APLP2, APOA1, APOA2, APOC1, APOC3, APOE, APOH, ARHGDIB, ATF3, ATF4, ATP1A1, B2M, BAAT, BAZ1A, BCL2L1, BICC1, BIRC3, BMP2, C6orf132, C9, CALM2, CCL2, CCL20, CCL4, CCL5, CCNL1, CD151, CD24, CD4, CD47, CD59, CD63, CDC42EP1, CDH1, CES1, CFHR1, CFTR, CHST4, CITED4, CLDN1, CLDN4, CLDN7, CNOT12, COBL, CPM, CREB5, CRIM1, CRYAB, CSF1, CTBP2, CTSL, CX3CL1, CXCL1, CXCL3, CXCL6, CXCL8, CXCR4, CYP2E1, CYP3A4, DCDC2, DEFB1, DNASE1L3, DSG2, DSP, DST, EDN1, EGFR, ELF3, ENAH, EPCAM, EPHA2, EZR, FABP1, FCN3, FGA, FGB, FGFR2, FGG, FGL1, FLNA, FLNB, FSTL3, FTL, GADD45A, GATM, GDF15, GPRC5B, HBB, HBEGF, HDGF, HLA-DPB1, HLA-DRA, HLA-E, HMGCR, HMGCS1, HMGCS2, HP, HPX, HRG, HSP90AA1, HSP90AB1, HSPA1A, HSPA1B, HSPB1, IFNGR2, IGF2, IGFBP1, IL32, IL7R, INHBA, IRS2, ITGB1, ITGB8, ITPKC, JUND, KDM6B, KLF5, KLF6, KNG1, KRT18, KRT19, KRT7, KRT8, KRT80, LAD1, LAMB3, LAMC2, LAMP2, LCP1, LIF, MAFF, MAP4, MCAM, MET, MMP7, MSMO1, MT1E, MT1G, MT2A, MYADM, MYH9, MYO1C, MYO6, NCEH1, NCOA7, NEDD9, NFKB1, NFKB2, NFKBIA, NRG1, NUAK2, OCLN, ORM1, PCK1, PDLIM1, PFKP, PHLDA2, PIM3, PKHD1, PKP4, PMEPA1, PTPRC, RAB11FIP1, RAB3IP, RASSF8, RBP4, RIDA, RNF19A, RPL23A, RPL27A, RPL39, RPS29, RRBP1, RTN4, S100A11, S100A14, S100A6, SAT1, SCARB2, SDC4, SDS, SERPINA1, SERPINA3, SERPINC1, SFRP5, SGMS2, SLC12A2, SLC12A7, SLC3A2, SLC5A1, SLC7A1, SOD2, SORBS2, SOX4, SOX9, SPATS2L, SPINT2, SPSB1, SPTBN1, SQSTM1, SRGN, SULT2A1, SYNE2, SYNJ2, TACSTD2, TAT, TENT5A, TF, THBS1, TJP1, TM4SF1, TM4SF4, TNFAIP2, TNFRSF10B, TNFRSF12A, TNFRSF21, TP53BP2, TPM1, TPM4, TRIM47, TRNP1, TRPV6, TSC22D3, TTR, TUBB6, TXNIP, UBE2B, UGCG, VCL, VEGFA, VMP1, WEE1, YWHAE, ZBTB20, ZYX
Column: EMS83302-supplement-Suppl_Data_Table_1.xls-Cluster_39-GeneSymbol
Caption: (MaVECs), hepatic stellate cells and myofibroblasts, Kupffer cells, and immune cells (Fig. 1b-d and **Supplementary Data Table 1**)

Paper: PMC6687507 (part 10 of 10)
